Paper: PMC7860225
Source: Rummagene, which extracts columns of genes from supplementary tables. Genes are given as human symbols even where the study used another organism, and not in the table's order.

Column: 13287_2021_2164_MOESM1_ESM.docx-0-mRNA_primer
Caption: the reference gene glyceraldehyde-3-phosphate dehydrogenase (GAPDH). The primer sequences are listed in Supplementary Table S**1**  Additional file 1: Table S1. Sequence of primers for qRT-PCR
Genes (6): BGLAP, BMP2, GAPDH, GCLC, KAT6A, NQO1
